Paper: PMC11873077
Source: Rummagene, which extracts columns of genes from supplementary tables. Genes are given as human symbols even where the study used another organism, and not in the table's order.

Column: fimmu-16-1538658.nxml-Table_1-Key_Molecules
Genes (5): ALKBH5 METTL14 METTL3 YTHDF1 YTHDF2
